Paper: PMC9546879
Gene lists read by software from the paper's tables and supplementary files (Rummagene). Names were converted to human gene symbols, whatever the organism studied; row order is not kept.

Column: 41405_2022_123_MOESM1_ESM.docx-0-Genes
Caption: Total cellular RNA was extracted using TRIzol reagent (RiboEx solution, cat. no. 30**1**)  Supplementary Table 1
Genes (5): BMP2, DLX5, GAPDH, MSX2, RUNX2
